Paper: PMC12781177
Gene lists read by software from the paper's tables and supplementary files (Rummagene). Names were converted to human gene symbols, whatever the organism studied; row order is not kept.

Column: ijbsv22p0920.nxml-Table_1-Methylation_target
Genes (31): BPTF MYC HKDC1 PDK1 FOXP3 LHPP COXFA4 ATP5F1D UBR7 SLC2A4 TM4SF1 BIRC5 APC USP48 APOE PFKL HDGF PDK4 HK2 AKR1B10 TREX2 G6PD LDHA PKM PFKFB3 SLC2A1 PGK1 ENO1 PFKFB4 ALDOA LATS1

Column: ijbsv22p0920.nxml-Table_2-Methylation_target
Genes (16): SCD TCF7L2 ACSL4 SREBF2 SOAT2 ORAI2 DEGS2 RPRD1B ACLY LIPG SIRT3 PRMT6 HSD17B11 FABP5 OGDHL GPX4

Column: ijbsv22p0920.nxml-Table_4-Methylation_target
Genes (15): CBS GPX4 FTH1 LATS2 ATP8A2 FOXM1 ULK1 ATF4 SLC7A11 GCLC CAV1 DCP2 RNF115 PLPP3 SDHAF4

Column: ijbsv22p0920.nxml-Table_5-Target
Genes (5): METTL3 FTO IGF2BP1 ALKBH5 YTHDF2
